Paper: PMC9555101
Source: Rummagene, which extracts columns of genes from supplementary tables. Genes are given as human symbols even where the study used another organism, and not in the table's order.

Column: 12885_2022_10157_MOESM6_ESM.xlsx-Hoja1-Gene_expression_level_for_SE-associated_genes_in_breast_sample_types_and_their_correlation_to_prognosis; 12885_2022_10157_MOESM8_ESM.xlsx-Hoja1-Association_between_RNA_expression_of_SE-associated_genes_and_response_to_chemotherapy_in_breast_cancer_patients
Caption: investigate whether high levels of gene expression in breast tumors for any of the **2**  Additional file 6
Genes (19): VXN, CUEDC1, MAL2, NDST1, CFLAR, ANKRD12, TRPS1, YWHAZ, PKP1, EIF3H, ATP2B4, BCAS4, AGO2, MACF1, KLF6, ATP9A, PHLDA3, NSMCE2, CAPN2
